Paper: PMC8266300
Gene lists read by software from the paper's tables and supplementary files (Rummagene). Names were converted to human gene symbols, whatever the organism studied; row order is not kept.

Column: fcell-09-665519.nxml--Actin-related_inborn_errors_of_immunity
Caption: bridging molecular defects at the IS to downstream impairments in T cell function (see **Table 1**)  Inventory of immune-related actinopathies and associated T cell synapse defectsProteinβ-actinARHGEF1ARPC1BCARMIL2Cdc42Coronin-1ADIAPH1/mDIA1DEF6DOCK2DOCK8HEM1MKL1MOESINMyosin IIANIKPSTPIP1RAC2RASGRP1RhoGRhoHMST1WASPWDR1WIP
Genes (22): RASGRP1 ARHGEF1 DEF6 ACTB PSTPIP1 ARPC1B RHOH NCKAP1L CDC42 CARMIL2 CORO1A DOCK8 RHOG MYH9 WAS WIPF1 MSN RAC2 DOCK2 MRTFA DIAPH1 WDR1

Column: fcell-09-665519.nxml--T_cell_synapse_defects
Genes (15): PSTPIP1 MST1 WAS MRTFA RAC2 NCKAP1L WIPF1 ARPC1B WDR1 DEF6 RASGRP1 CARMIL2 DOCK8 ARHGEF1 DOCK2
